Source: Rummagene, which extracts columns of genes from supplementary tables. Genes are given as human symbols even where the study used another organism, and not in the table's order.

Genes (22): APC, ATM, BRCA1, BRCA2, CADM1, CASP8, CD44, CDH13, CDKN1B, CDKN2A, CDKN2B, CHFR, DAPK1, ESR1, GSTP1, HIC1, MLH1, PTEN, RASSF1, TIMP3, TP73, VHL
Column: etm-04-06-1092.nxml--Tumor_suppressor_gene
Caption: CDH13 (16% of cases) and RASSF1 (12% of cases). The results are shown in **Table I**  Methylation frequencies of the tumor suppressor genes in ovarian cancerCDKN2BCDH13RASSF1ESR1MLH1TIMP3APCBRCA1DAPK1CHFRIGSF4GSTP1CDKN2ARARβCASP8VHLTP73ATMHIC1CDKN1BPTENBRCA2CD44FIHT

Paper: PMC3494110
